Paper: PMC11920121
Source: Rummagene, which extracts columns of genes from supplementary tables. Genes are given as human symbols even where the study used another organism, and not in the table's order.

Column: fimmu-16-1513060.nxml-Table_2-Immune_Mediators
Genes (17): CCL2 CCL4 IL10 IL13 VEGFA IL2 IL9 IL17A CCL5 IL6 CXCL10 IL15 IL7 CXCL8 CCL3 IL4 IL5
